Paper: PMC3024322 (part 1 of 2)
Gene lists read by software from the paper's tables and supplementary files (Rummagene). Names were converted to human gene symbols, whatever the organism studied; row order is not kept.

Column: 1471-2105-11-609-S7.XLS-AluYa5_DETAILS-Unnamed_7; 1471-2105-11-609-S7.XLS-Chimp_SUMMARY-Unnamed_19; 1471-2105-11-609-S7.XLS-Celera_SUMMARY-Unnamed_19; 1471-2105-11-609-S7.XLS-HuRef_SUMMARY-Unnamed_19
Caption: 1, Additional files 2, 4, 5 and 6 and AluYa5 (Table 1, Additional files **7**)  Additional file 7AluYa5 results. AluYa5 (full length and truncated) results for reference human genome comparison with chimpanzee, Celera and HuRef genomes  Click here for file
Genes (1141): AASDH ABCA10 ABCA6 ABCB1 ABCD2 ACBD6 ACER3 ACOX1 ACSL5 ACSL6 ACVR1 ADAM12 ADAM18 ADAM19 ADAMTS16 ADAMTS19 ADAMTS20 ADAMTS3 ADAMTSL1 ADAMTSL2 ADCK1 ADCY10 ADCY2 ADCY8 ADD2 ADGRG1 ADGRL3 ADGRV1 ADK ADSS2 AFF2 AFF3 AFF4 AFG1L AFG2A AGTR1 AHR AIFM1 AIG1 AK5 AK9 AKAP13 AKAP8L AKAP9 AKT3 ALK AMPD3 AMPH ANK1 ANK2 ANKFN1 ANKRD10 ANKRD13C ANKRD17 ANKRD27 ANKRD29 ANKS1A ANO3 ANO4 ANP32B ANP32E AP1AR AP3B1 APBB1IP ARFIP1 ARHGAP12 ARHGAP22 ARHGAP24 ARHGEF11 ARHGEF7 ARIH2 ARMC2 ARMC9 ARRDC5 ARSB AS3MT ASB5 ASH1L ASIC2 ASPH ASRGL1 ASTN2 ASXL1 ATAD3A ATE1 ATF6 ATF7 ATF7IP ATG10 ATG7 ATP10B ATP10D ATP11B ATP13A4 ATP6V0D1 ATP6V1E1 ATP6V1H ATP8A2 ATXN2 ATXN7 AUTS2 AVL9 B4GALNT2 B4GALT5 BABAM2 BACH2 BANK1 BAZ2B BBS4 BBS5 BCAS3 BDP1 BFSP2 BICDL1 BIRC6 BLTP1 BMP6 BMS1 BNC2 BPTF BRAF BRCA2 BRDT BRINP3 BTAF1 BTBD10 BTRC C11orf65 C18orf63 C1orf198 C8orf34 CA10 CACNA1B CACNA1C CACNA1I CACNA2D1 CADPS CADPS2 CAMK1D CAMK4 CAMSAP1 CAMSAP2 CAMTA1 CAP2 CAPG CAPRIN1 CAPS2 CARF CAST CBL CCDC117 CCDC136 CCDC144A CCDC178 CCDC40 CCDC73 CCNB1IP1 CCNY CD109 CD226 CDA CDC40 CDC5L CDH12 CDH19 CDH3 CDH7 CDK13 CDK14 CDKAL1 CDKL2 CENATAC CENPK CEP128 CEP135 CEP192 CEP290 CEP44 CEP78 CEP97 CEPT1 CERS6 CETN3 CFAP263 CFAP299 CFAP52 CFAP54 CFTR CHD2 CHD5 CHEK2 CHI3L2 CHMP7 CHN2 CHRNA7 CHRNB3 CHST9 CHUK CIMAP2 CISD1 CKAP4 CLDN18 CLGN CNBD1 CNBD2 CNKSR3 CNOT10 CNOT4 CNTLN CNTN1 CNTN4 CNTN5 CNTNAP2 CNTNAP4 COBLL1 COL11A1 COL12A1 COL24A1 COL26A1 COL8A1 CORO2B CPEB1 CPEB3 CPED1 CPNE4 CPNE8 CPQ CRB1 CREB5 CREBBP CREBL2 CREBRF CREG2 CRISPLD2 CRLF1 CRMP1 CSMD1 CSMD3 CSRNP3 CTNNA1 CTNNA2 CTNNA3 CTNNBL1 CTPS2 CUX1 CWC25 CWC27 CYBC1 CYP2C19 DAB1 DACH2 DBN1 DCC DCDC2 DCLK1 DDX27 DENND10 DENND1A DENND1B DENND2A DERA DEUP1 DGKB DGKI DHX16 DHX36 DHX57 DIAPH2 DIAPH3 DIS3L2 DISC1 DISP3 DLG1 DLG2 DNAH14 DNAH5 DNAH7 DNAH9 DNAJC1 DNAJC21 DNMT3L DOCK1 DOCK10 DOCK4 DOCK7 DOK6 DPP10 DPYD DPYSL5 DSCAM DSN1 DST DTD1 DTNA DTNB DTNBP1 DYNC2H1 DYNLRB1 DYNLRB2 EBF1 EDC3 EDEM2 EFR3B EHMT1 EIF2B1 EIF2B3 EIF2S1 EIF3H EIPR1 ELAPOR2 ELP3 EML5 ENAH ENOPH1 ENOX1 EP300 EPB41L2 EPB41L5 EPC1 EPHA3 EPHA5 EPHA7 EPHB1 EPX ERBB4 ERBIN ERC1 ERC2 ERG ERLIN1 ETNPPL ETV6 EVI5 EXOC2 EXOC4 EXOSC10 EXT2 EYA4 EYS F10 F13A1 FAAP100 FAF2 FAM120A FAM227B FAM241A FANCD2 FANCM FARP1 FARSB FBXL13 FBXO9 FCHSD2 FER1L6 FGF12 FGF14 FHIT FKBP15 FMN1 FMR1 FNBP1L FOCAD FOLH1 FOXJ3 FRK FRMPD4 FSTL1 FUT8 FYB2 FYTTD1 GABBR2 GABRA3 GABRB1 GABRG3 GALM GALNT13 GALNT17 GALNTL5 GARRE1 GAS7 GATAD2B GDAP1L1 GDPD1 GFPT2 GHR GIGYF2 GIPC2 GLCE GLIPR1 GLP2R GLYATL1 GMDS GMEB1 GNA12 GNA14 GNE GOLGA4 GOLIM4 GOSR1 GOT2 GPBP1 GPC5 GPC6 GPHRB GPR107 GPR155 GPRC6A GRB10 GRIA4 GRID2 GRIK1 GRIK2 GRIP1 GRM8 GSE1 GSK3B GSN GSPT1 GTPBP10 GUCY1A2 GULP1 HACD2 HACE1 HDAC4 HDAC8 HDAC9 HEATR5B HEATR6 HECW1 HECW2 HEG1 HENMT1 HERC1 HERC3 HERC4 HERPUD2 HEXB HFM1 HHAT HIBADH HMCN1 HMGCR HNRNPC HNRNPM HNRNPR HNRNPUL1 HOOK3 HORMAD1 HPCAL1 HPSE HPSE2 HSD17B12 HSF5 HTT HYDIN ICA1 IGF2BP2 IGSF21 IKBKE IL1RAP IL1RAPL1 IL1RAPL2 IL20RB ILF3 ILRUN IMMP2L INAVA IP6K1 IPO5 IQCJ IRAK3 ITGA1 ITGB6 ITPR2 ITPRID2 ITSN1 JCAD JMJD1C JPH2 JUP KANSL1 KATNAL1 KCNAB1 KCND3 KCNH1 KCNH5 KCNH7 KCNIP1 KCNK10 KCNQ3 KCNQ5 KCTD3 KCTD8 KCTD9 KDM1A KDM4C KDM5D KHDC4 KIAA0825 KIAA1217 KIAA1328 KIF13B KIF24 KIF3B KIF5B KIZ KLC4 KLHL1 KLHL14 KLHL2 KMT2E KNTC1 L3MBTL4 LAMA2 LARGE1 LARGE2 LARP1 LARP1B LARS2 LCP1 LDB2 LDLR LGR6 LHFPL2 LHFPL3 LHFPL6 LIMCH1 LIN52 LIN7A LINGO1 LINGO2 LMTK3 LOXHD1 LPGAT1 LPIN1 LPP LRBA LRP1B LRRC36 LRRC3B LRRCC1 LSAMP LSM3 LSR LSS LYZL1 MACROD2 MAGI1 MAGI2 MAGI3 MAML3 MAN1A1 MAP3K13 MAP3K15 MAP3K9 MAP4K4 MAP7 MAPRE2 MASP1 MBD2 MBNL1 MBOAT1 MBOAT2 MCM2 MCTP1 MCTP2 ME1 MEAF6 MECOM MED13 MED24 MED27 MEF2C MEI1 MEIS2 MET METTL15 METTL16 METTL2B MFF MFN2 MGA MGAT4C MICAL3 MICU3 MITF MLLT3 MMP20 MOB1B MOB4 MOXD1 MPHOSPH6 MPPED2 MRC2 MROH9 MRPS5 MRTFB MSRA MTG2 MTMR12 MTTP MTUS1 MTUS2 MYCBP2 MYG1 MYH13 MYO18B MYO1B MYO1D MYO3B MYO5C MYOM3 MYRFL NAA15 NAALADL2 NALCN NAMPT NARS2 NAV3 NCAM1 NCEH1 NCKAP1 NCKAP5 NDFIP2 NDST4 NDUFA10 NDUFAF1 NEDD4L NEGR1 NEK11 NELL1 NELL2 NEO1 NETO1 NFIB NFKB1 NFYC NHEJ1 NKAIN2 NLGN1 NLGN4Y NLK NME7 NOL9 NOS1AP NPAS3 NPR2 NPR3 NPRL3 NPSR1 NR3C2 NR6A1 NRG1 NRG3 NRK NRXN1 NRXN3 NSG1 NSG2 NSL1 NSUN6 NUDCD3 NUDT15 NUFIP1 NUMB NUP153 NUP210L NUP214 NVL OCLN ODF2 OGDH OOSP2 OPCML OPRM1 ORC2 ORC3 ORC5 OSBPL1A OVCH2 OXCT1 P3H2 P4HA1 PAAF1 PACRG PAH PAK1 PALB2 PALM2AKAP2 PAN2 PARD3B PARP4 PARVB PATJ PBRM1 PCDH11X PCDH15 PCDH19 PCDH9 PCGF6 PCNX2 PCSK5 PDE1A PDE3A PDE3B PDE4B PDE5A PDE7A PDE7B PDGFC PDGFD PDLIM5 PDSS2 PFKP PGCKA1 PGM5 PHACTR4 PHF20 PHF21A PHF6 PHF8 PHKA1 PHYHIPL PIGK PIK3C2G PIK3CA PJA2 PKD1L1 PKD1L3 PKHD1 PKN2 PKNOX2 PKP2 PLA2R1 PLAC8L1 PLCB1 PLCB4 PLCE1 PLCXD2 PLEKHA4 PLEKHG1 PLSCR4 PLXNC1 PNO1 POLQ POLR2H POPDC1 POSTN POU2F1 POU2F2 PPARG PPFIA2 PPFIBP2 PPHLN1 PPIP5K1 PPM1E PPM1H PPM1L PPP1R13L PPP1R14C PPP1R9A PPP2R3A PPP2R5E PPP3R1 PPP5C PRC1 PRCP PRDM11 PRDM5 PREP PRKAR1B PRKCE PRKDC PRKG1 PRKG2 PRKN PRKRA PRLR PRP4K PRR16 PRSS38 PSD PSD3 PSMD1 PSME4 PTK2 PTPN13 PTPN22 PTPRD PTPRJ PTPRQ PTPRT PUS7 PXDNL PXMP4 PYGO1 RABGAP1L RAD50 RAD51B RADX RALGAPA1 RALGAPB RALGPS2 RALY RALYL RANBP10 RANBP17 RANGAP1 RAPGEF4 RAPGEF5 RBFOX1 RBKS RBM47 RBMS1 RBMX2 RC3H1 RCOR3 REDIC1 REEP3 REPS2 RGPD1 RGS6 RGS7 RGSL1 RICTOR RIT2 RNF125 RNF13 RNF130 RNF145 RNF150 RNF169 RNF17 RNGTT RNPEP ROR2 RP2 RPN2 RPS4Y1 RPS6KA5 RRAS2 RSF1 RSPRY1 RSRC1 RSRC2 RTF1 RTTN RXFP1 SACK1B SAMD12 SAMD8 SAR1A SARS2 SASH1 SASS6 SCAP SCARA5 SCEL SCFD2 SCHIP1 SCN10A SCN2A SCO1 SDC2 SEC14L5 SEC24B SEC24D SEC63 SEL1L2 SEMA3A SEMA3E SEMA5A SEMA5B SERPINA12 SERPINE2 SERPINI2 SETBP1 SETD3 SETD5 SF3A3 SGCZ SGMS1 SH2D4B SH3RF3 SH3TC2 SH3YL1 SHOC2 SHROOM2 SHROOM3 SIPA1L1 SKIC3 SKIL SLC12A1 SLC12A8 SLC13A1 SLC14A2 SLC16A10 SLC24A3 SLC25A12 SLC25A13 SLC25A16 SLC25A3 SLC26A7 SLC27A4 SLC35D2 SLC35D4 SLC35F3 SLC44A1 SLC44A5 SLC4A5 SLC5A7 SLC66A3 SLC7A1 SLC7A14 SLC9C2 SLIT3 SMAD1 SMAD2 SMAD6 SMARCC1 SMCHD1 SNCAIP SND1 SNTB2 SNUPN SNX14 SNX25 SNX27 SNX3 SORBS2 SOS1 SOX5 SOX6 SP1 SPAG16 SPAG17 SPAST SPATA17 SPECC1L SPICE1 SPIN1 SPSB4 SPTBN4 SPTBN5 SPTSSB SRCAP SRGAP2 SRPK2 SS18 SSH2 ST7 STAB1 STAG3 STIM2 STK3 STK38L STOX1 STOX2 STRIP2 STXBP5 STXBP6 SUCLG2 SUPT3H SVEP1 SYNE1 SYNPO2 SYS1 SYT14 SYT17 SYT3 TAF1B TAF4B TAFA4 TAOK1 TARBP1 TARS3 TBC1D12 TBC1D14 TBC1D19 TBC1D5 TBX5 TCF12 TCF4 TCF7L1 TCP10L TDP1 TDRD5 TEAD1 TEC TENT2 TEX11 TEX9 THADA THOC7 THOP1 THSD4 THSD7A THSD7B THUMPD2 TIMP2 TIPE3 TIPIN TJP1 TLE4 TLL1 TMC1 TMC2 TMC5 TMEM108 TMEM117 TMEM132D TMEM154 TMEM164 TMEM196 TMEM201 TMEM242 TMEM255A TMEM65 TMEM94 TMPRSS11F TMTC1 TMTC2 TNNI3K TNR TOM1 TOMM20L TOP2B TOR1AIP1 TOX TPD52 TPGS1 TPK1 TPTE2 TRANK1 TRHDE TRIM2 TRIM33 TRIM37 TRIM67 TRIP11 TRPC3 TRPS1 TSBP1 TSEN2 TSGA10 TSHR TSPAN10 TTLL5 TTN TUBGCP3 TYW3 UBE2D3 UBE2G1 UBE2K UBE2O UBE2T UBE3D UBQLN4 UCK2 UGT8 UIMC1 ULK2 ULK4 USH2A USP24 USP32 USP35 USP39 USP9Y UST UTP20 UTY VCF2 VCL VEGFC VEGFD VEPH1 VHL VIT VMP1 VPS13B VPS13C VPS13D VPS53 VSTM4 VWA3B VWA5A WASF2 WDFY2 WDFY3 WDR25 WDR27 WDR35 WDR37 WDR48 WDSUB1 WIPF2 WNK1 WWC1 WWOX XG XKR4 XRCC2 XRCC4 YAP1 YARS1 YTHDC2 YY1AP1 ZC3H7B ZDHHC14 ZFP3 ZFP69 ZFP82 ZMAT3 ZMAT4 ZMYND12 ZNF148 ZNF280C ZNF287 ZNF341 ZNF343 ZNF354A ZNF365 ZNF366 ZNF396 ZNF41 ZNF425 ZNF454 ZNF484 ZNF536 ZNF543 ZNF623 ZNF670 ZNF682 ZNF700 ZNF804A ZNF804B ZNF93 ZNG1B ZSCAN18 ZSCAN29

Column: 1471-2105-11-609-S7.XLS-AluYa5_DETAILS-Unnamed_10
Genes (1269): AASDH ABCA10 ABCA6 ABCB1 ABCD2 ACBD4 ACBD6 ACER3 ACOX1 ACSL5 ACSL6 ACVR1 ADAM12 ADAM18 ADAM19 ADAMTS16 ADAMTS19 ADAMTS20 ADAMTS3 ADAMTSL1 ADAMTSL2 ADCK1 ADCY10 ADCY2 ADCY8 ADD2 ADGRG1 ADGRL3 ADGRV1 ADK ADSS2 AFF2 AFF3 AFF4 AFG1L AFG2A AGAP5 AGAP6 AGBL4 AGTR1 AHR AIFM1 AIFM2 AIG1 AK5 AK9 AKAP13 AKAP8L AKAP9 AKT3 ALDH1A1 ALK AMPD3 AMPH ANAPC5 ANK1 ANK2 ANKFN1 ANKRD10 ANKRD11 ANKRD12 ANKRD13C ANKRD17 ANKRD27 ANKRD29 ANKRD44 ANKS1A ANO3 ANO4 ANP32B ANP32E AP1AR AP3B1 APBB1IP APLN ARFIP1 ARHGAP12 ARHGAP22 ARHGAP24 ARHGEF11 ARHGEF7 ARIH2 ARMC2 ARMC9 ARRDC5 ARSB AS3MT ASB5 ASH1L ASIC2 ASPH ASRGL1 ASTN2 ASXL1 ATAD3A ATE1 ATF6 ATF7 ATF7IP ATG10 ATG7 ATP10B ATP10D ATP11B ATP11C ATP13A4 ATP6V0D1 ATP6V1E1 ATP6V1H ATP8A2 ATXN2 ATXN7 ATXN7L1 AUTS2 AVL9 B4GALNT2 B4GALT5 BABAM2 BACH2 BANK1 BAZ2B BBS4 BBS5 BCAS3 BCO2 BDP1 BFSP2 BICDL1 BIRC6 BLOC1S5 BLTP1 BMP6 BMS1 BNC2 BPTF BRAF BRCA2 BRDT BRINP3 BSDC1 BTAF1 BTBD10 BTRC BUB1B C11orf65 C11orf71 C12orf75 C18orf63 C1GALT1 C1orf198 C1orf21 C8orf34 CA10 CACNA1B CACNA1C CACNA1I CACNA2D1 CADPS CADPS2 CAMK1D CAMK4 CAMKK2 CAMSAP1 CAMSAP2 CAMTA1 CAP2 CAPG CAPRIN1 CAPS2 CARF CAST CBL CBLB CCDC117 CCDC13 CCDC136 CCDC146 CCDC178 CCDC40 CCDC73 CCNB1IP1 CCNY CD109 CD226 CDA CDC40 CDC5L CDH12 CDH19 CDH3 CDH7 CDK13 CDK14 CDKAL1 CDKL2 CECR2 CENATAC CENPK CEP128 CEP135 CEP192 CEP290 CEP44 CEP78 CEP97 CEPT1 CERS6 CETN3 CFAP263 CFAP299 CFAP52 CFAP54 CFAP70 CFTR CHD2 CHD5 CHEK2 CHI3L2 CHMP7 CHN2 CHRNA7 CHRNB3 CHST9 CHUK CIMAP2 CISD1 CKAP4 CLDN18 CLGN CMSS1 CNBD1 CNBD2 CNKSR3 CNOT10 CNOT4 CNTLN CNTN1 CNTN4 CNTN5 CNTNAP2 CNTNAP4 COBLL1 COL11A1 COL12A1 COL24A1 COL26A1 COL6A5 COL8A1 CORO2B CPEB1 CPEB3 CPED1 CPNE4 CPNE8 CPQ CRB1 CREB5 CREBBP CREBL2 CREBRF CREG2 CRISPLD2 CRLF1 CRMP1 CSGALNACT2 CSMD1 CSMD3 CSRNP3 CTBS CTNNA1 CTNNA2 CTNNA3 CTNNBL1 CTPS2 CUX1 CWC25 CWC27 CYBC1 CYP2C19 DAB1 DACH2 DBN1 DCC DCDC2 DCLK1 DDHD1 DDX27 DENND10 DENND1A DENND1B DENND2A DERA DEUP1 DGKB DGKI DHX16 DHX36 DHX57 DIAPH2 DIAPH3 DIS3L2 DISC1 DISP3 DLG1 DLG2 DNAH14 DNAH5 DNAH6 DNAH7 DNAH9 DNAJC1 DNAJC21 DNMT3L DOCK1 DOCK10 DOCK4 DOCK7 DOK6 DPP10 DPYD DPYSL5 DSCAM DSN1 DST DTD1 DTNA DTNB DTNBP1 DYNC2H1 DYNLRB1 DYNLRB2 EBF1 EDC3 EDEM2 EFR3B EHMT1 EIF2B1 EIF2B3 EIF2S1 EIF3H EIPR1 ELAPOR2 ELP3 EML5 ENAH ENOPH1 ENOX1 EP300 EPB41L2 EPB41L5 EPC1 EPHA3 EPHA5 EPHA7 EPHB1 EPX ERBB4 ERBIN ERC1 ERC2 ERG ERLIN1 ESR1 ETNPPL ETV6 EVI5 EXOC2 EXOC4 EXOSC10 EXT2 EYA4 EYS F10 F13A1 FAAP100 FAF2 FAM120A FAM227B FAM241A FANCD2 FANCM FARP1 FARSB FBXL13 FBXO9 FCGR3A FCHSD2 FER1L6 FGF12 FGF14 FGGY FHIT FKBP15 FKBP5 FLVCR1 FMN1 FMR1 FNBP1L FNDC3B FNTB FOCAD FOLH1 FOXJ3 FRK FRMD6 FRMPD4 FSTL1 FUT8 FYB2 FYTTD1 GAB2 GABBR2 GABRA3 GABRB1 GABRG3 GAK GALK2 GALM GALNT13 GALNT17 GALNTL5 GALNTL6 GARRE1 GAS7 GATAD2B GBA3 GDAP1L1 GDPD1 GFPT2 GGA2 GHR GIGYF2 GIPC2 GLCE GLG1 GLIPR1 GLP2R GLYATL1 GMDS GMEB1 GNA12 GNA14 GNE GOLGA4 GOLIM4 GON4L GOSR1 GOT2 GPBP1 GPC5 GPC6 GPD2 GPHRA GPR107 GPR155 GPR156 GPRC6A GRB10 GRIA1 GRIA4 GRID2 GRIK1 GRIK2 GRIP1 GRM8 GRXCR1 GSE1 GSK3B GSN GSPT1 GTF2IRD1 GTPBP10 GTSF1 GUCY1A2 GULP1 HACD2 HACE1 HCN1 HDAC4 HDAC8 HDAC9 HDX HEATR5B HEATR6 HECW1 HECW2 HEG1 HENMT1 HERC1 HERC3 HERC4 HERPUD2 HEXB HFM1 HHAT HIBADH HMCN1 HMGCR HNRNPC HNRNPM HNRNPR HNRNPUL1 HOOK3 HORMAD1 HPCAL1 HPSE HPSE2 HSD17B12 HSF5 HTT HYDIN ICA1 IGF2BP2 IGSF21 IKBKE IL13RA2 IL1RAP IL1RAPL1 IL1RAPL2 IL20RB IL4I1 ILF3 ILRUN IMMP2L INAVA INTS4 IP6K1 IPO5 IQCJ IRAK3 ITGA1 ITGB6 ITPR2 ITPRID2 ITSN1 JCAD JMJD1C JPH2 JPT1 JUP KANSL1 KATNAL1 KCNAB1 KCND3 KCNH1 KCNH5 KCNH7 KCNIP1 KCNK10 KCNQ3 KCNQ5 KCTD3 KCTD8 KCTD9 KDM1A KDM4C KDM5D KHDC4 KIAA0825 KIAA1217 KIAA1328 KIF13B KIF24 KIF3B KIF5B KIZ KLC4 KLHL1 KLHL14 KLHL2 KMT2C KMT2E KNTC1 L3MBTL4 LAMA2 LARGE1 LARGE2 LARP1 LARP1B LARS2 LCP1 LDB2 LDLR LGR6 LHFPL2 LHFPL3 LHFPL6 LIMCH1 LIN52 LIN7A LINGO1 LINGO2 LMTK3 LOXHD1 LPGAT1 LPIN1 LPP LRBA LRP1B LRRC36 LRRC3B LRRC4C LRRC69 LRRC8B LRRCC1 LRRFIP1 LRRTM4 LSAMP LSM3 LSR LSS LYZL1 MACROD2 MAGI1 MAGI2 MAGI3 MAML3 MAN1A1 MAP3K13 MAP3K15 MAP3K9 MAP4K4 MAP7 MAPRE2 MASP1 MBD2 MBNL1 MBOAT1 MBOAT2 MCM2 MCTP1 MCTP2 ME1 MEAF6 MECOM MED12L MED13 MED24 MED27 MEF2C MEIS2 MET METTL15 METTL16 METTL2B MFF MFN2 MGA MGAT4C MICAL3 MICU3 MINDY4 MITF MLLT3 MMP20 MOB1B MOB4 MOXD1 MPHOSPH6 MPPED2 MRC2 MROH9 MRPS5 MRTFB MSH2 MSRA MTG2 MTMR12 MTTP MTUS1 MTUS2 MYCBP2 MYG1 MYH13 MYH4 MYO18B MYO1B MYO1D MYO3B MYO5C MYOM3 MYRFL NAA15 NAALADL2 NALCN NALF1 NAMPT NARS2 NAV1 NAV2 NAV3 NBAS NCAM1 NCEH1 NCKAP1 NCKAP5 NCOR2 NDFIP2 NDST4 NDUFA10 NDUFAF1 NDUFV2 NEDD4L NEGR1 NEK11 NEK7 NELL1 NELL2 NEO1 NETO1 NFIB NFKB1 NFYC NHEJ1 NIBAN1 NKAIN2 NLGN1 NLGN4Y NLK NME7 NOL9 NOS1AP NPAS3 NPR2 NPR3 NPRL3 NPSR1 NR3C2 NR6A1 NRG1 NRG3 NRG4 NRK NRXN1 NRXN3 NSG1 NSG2 NSL1 NSUN6 NTM NUDCD3 NUDT15 NUFIP1 NUMB NUP153 NUP210L NUP214 NVL OCLN ODF2 OGDH OLA1 OOSP2 OPCML OPRM1 ORC2 ORC3 ORC5 OSBPL1A OVCH2 OXCT1 P3H2 P4HA1 PAAF1 PACRG PAH PAK1 PAK6 PALB2 PALM2AKAP2 PAN2 PARD3B PARP16 PARP4 PARVB PATJ PBRM1 PCDH11X PCDH11Y PCDH15 PCDH19 PCDH9 PCGF6 PCNX2 PCSK5 PDE1A PDE3A PDE3B PDE4B PDE5A PDE7A PDE7B PDGFC PDGFD PDLIM5 PDP2 PDSS2 PDZRN4 PFDN5 PFKP PGCKA1 PGM5 PHACTR4 PHF20 PHF21A PHF6 PHF8 PHKA1 PHLDB2 PHYHIPL PIGK PIK3C2A PIK3C2G PIK3CA PJA2 PKD1L1 PKD1L3 PKHD1 PKN2 PKNOX2 PKP2 PLA2R1 PLAC8L1 PLCB1 PLCB4 PLCE1 PLCG2 PLCL1 PLCXD2 PLEKHA4 PLEKHG1 PLEKHM3 PLSCR4 PLXNC1 PNO1 POLQ POLR2H POPDC1 POSTN POU2F1 POU2F2 PPARG PPFIA2 PPFIBP2 PPHLN1 PPIP5K1 PPM1E PPM1H PPM1L PPP1R12B PPP1R13L PPP1R14C PPP1R9A PPP2R3A PPP2R5E PPP3R1 PPP5C PRC1 PRCP PRDM11 PRDM5 PREP PRKAR1B PRKCE PRKDC PRKG1 PRKG2 PRKN PRKRA PRLR PRP4K PRR16 PRSS3 PRSS38 PSD PSD3 PSG11 PSMC3 PSMD1 PSME4 PTK2 PTPN13 PTPN22 PTPRD PTPRJ PTPRQ PTPRT PUS7 PXMP4 PYGO1 RAB31 RABGAP1L RAD50 RAD51B RADX RALGAPA1 RALGAPB RALGPS2 RALY RALYL RANBP10 RANBP17 RANBP2 RANGAP1 RAPGEF4 RAPGEF5 RBFOX1 RBKS RBM47 RBMS1 RBMX2 RBPJ RC3H1 RCOR3 REDIC1 REEP3 REPS2 RGPD6 RGS6 RGS7 RGSL1 RICTOR RIT2 RNF125 RNF13 RNF130 RNF145 RNF150 RNF169 RNF17 RNGTT RNPEP ROR2 RP2 RPA3 RPN2 RPS4Y1 RPS6KA5 RRAS2 RSF1 RSPRY1 RSRC2 RTF1 RTTN RXFP1 SACK1B SAMD12 SAMD8 SAR1A SARS2 SASH1 SASS6 SATL1 SCAP SCARA5 SCEL SCFD2 SCHIP1 SCN10A SCN2A SCO1 SDC2 SEC14L5 SEC22C SEC24B SEC24D SEC63 SEL1L2 SEMA3A SEMA3E SEMA5A SEMA5B SEMA6D SERPINA12 SERPINE2 SERPINI2 SERTAD2 SESN3 SETBP1 SETD3 SETD5 SF3A3 SGCZ SGK1 SGMS1 SH2D4B SH3RF3 SH3TC2 SH3YL1 SHOC2 SHROOM2 SHROOM3 SIPA1L1 SKIC3 SKIL SLC12A1 SLC12A8 SLC13A1 SLC14A2 SLC16A10 SLC24A3 SLC25A12 SLC25A13 SLC25A16 SLC25A3 SLC26A3 SLC26A7 SLC27A4 SLC35D2 SLC35D4 SLC35F3 SLC44A1 SLC44A5 SLC4A5 SLC5A7 SLC66A3 SLC7A1 SLC7A14 SLC9C2 SLIT3 SMAD1 SMAD2 SMAD6 SMARCC1 SMCHD1 SMG1 SMYD3 SNCAIP SND1 SNTB2 SNUPN SNX14 SNX25 SNX27 SNX3 SNX32 SNX8 SORBS2 SOS1 SOX5 SOX6 SP1 SPAG16 SPAG17 SPAST SPATA1 SPATA17 SPECC1L SPICE1 SPIN1 SPSB4 SPTBN4 SPTBN5 SPTSSB SRCAP SRGAP2 SRPK2 SS18 SSH2 ST7 STAB1 STAG3 STIM2 STK3 STK38L STOX1 STOX2 STRIP2 STXBP5 STXBP6 SUCLG2 SUPT3H SVEP1 SYNE1 SYNPO2 SYNPR SYS1 SYT1 SYT14 SYT17 SYT3 TAF1B TAF4B TAFA4 TAOK1 TARBP1 TARS3 TBC1D12 TBC1D14 TBC1D19 TBC1D3B TBC1D5 TBC1D8B TBCE TBX5 TCF12 TCF4 TCF7L1 TCP10L TDP1 TDRD5 TEAD1 TEC TENM2 TENM4 TENT2 TEX11 TEX9 TFDP2 THADA THOC7 THOP1 THSD4 THSD7A THSD7B THUMPD2 TIMP2 TIPE3 TIPIN TJP1 TLE4 TLL1 TMC1 TMC2 TMC5 TMEM108 TMEM117 TMEM132D TMEM154 TMEM164 TMEM196 TMEM201 TMEM242 TMEM255A TMEM65 TMEM94 TMPRSS11F TMTC1 TMTC2 TNNI3K TNR TOM1 TOMM20L TOP2B TOR1AIP1 TOX TPD52 TPGS1 TPK1 TPTE2 TRANK1 TRHDE TRIM2 TRIM33 TRIM37 TRIM67 TRIP11 TRPC3 TRPC6 TRPS1 TSBP1 TSEN2 TSGA10 TSHR TSPAN10 TTLL5 TTN TUBGCP3 TXNDC5 TYW3 UBE2D3 UBE2G1 UBE2K UBE2O UBE2T UBE3D UBQLN4 UCK2 UGT8 UIMC1 ULK2 ULK4 UNC5D USH2A USP24 USP32 USP35 USP39 USP43 USP9Y UST UTP20 UTY VCF2 VCL VEGFC VEGFD VEPH1 VHL VIT VMP1 VPS13B VPS13C VPS13D VPS53 VSTM4 VWA3B VWA5A WASF2 WDFY2 WDFY3 WDR25 WDR27 WDR35 WDR37 WDR48 WDSUB1 WIPF2 WNK1 WWC1 WWOX XG XKR4 XRCC2 XRCC4 YAP1 YARS1 YTHDC2 YY1AP1 ZBTB20 ZC3H7B ZDHHC14 ZFP3 ZFP69 ZFP82 ZMAT3 ZMAT4 ZMYND12 ZNF112 ZNF148 ZNF208 ZNF280C ZNF287 ZNF341 ZNF343 ZNF354A ZNF365 ZNF366 ZNF396 ZNF41 ZNF425 ZNF438 ZNF454 ZNF484 ZNF536 ZNF543 ZNF623 ZNF670 ZNF682 ZNF700 ZNF730 ZNF804A ZNF804B ZNF91 ZNF93 ZNG1B ZNG1E ZSCAN18 ZSCAN29

Column: 1471-2105-11-609-S7.XLS-Chimp_SUMMARY-Unnamed_13
Genes (766): ABCA10 ABCA6 ABCB1 ABCD2 ACBD4 ACBD6 ACER3 ACOX1 ACSL5 ACSL6 ACVR1 ADAM12 ADAM18 ADAM19 ADAMTS16 ADAMTS19 ADAMTS20 ADAMTS3 ADAMTSL2 ADCK1 ADCY8 ADD2 ADGRG1 ADGRL3 ADGRV1 ADSS2 AFF2 AFF3 AFG1L AHR AIFM2 AKAP13 AKAP8L AKAP9 ALDH1A1 AMPD3 AMPH ANAPC5 ANK1 ANK2 ANKRD10 ANKRD17 ANKRD27 ANKRD29 ANKRD44 ANKS1A ANO4 ANP32B ANP32E AP3B1 APBB1IP ARHGAP12 ARHGEF11 ARHGEF7 ARIH2 ARMC2 ARSB ASB5 ASH1L ASPH ASRGL1 ASTN2 ASXL1 ATE1 ATF6 ATF7 ATF7IP ATP10B ATP10D ATP11B ATP11C ATP13A4 ATXN2 ATXN7 ATXN7L1 AUTS2 B4GALNT2 B4GALT5 BABAM2 BANK1 BAZ2B BBS4 BBS5 BCO2 BFSP2 BLOC1S5 BMP6 BMS1 BRAF BRCA2 BRDT BRINP3 BSDC1 BTAF1 BTBD10 BTRC BUB1B C1GALT1 CA10 CACNA1B CACNA1I CACNA2D1 CADPS CAMK1D CAMK4 CAMSAP1 CAMSAP2 CAMTA1 CAP2 CAPG CAPRIN1 CAPS2 CARF CAST CBL CBLB CCDC117 CCDC13 CCDC40 CCDC73 CD109 CD226 CDA CDC40 CDC5L CDH12 CDH19 CDH3 CDH7 CDK13 CDK14 CDKAL1 CDKL2 CENATAC CENPK CEP135 CEP44 CEP78 CEP97 CEPT1 CERS6 CETN3 CFAP263 CFTR CHD2 CHD5 CHEK2 CHI3L2 CHRNA7 CHRNB3 CHUK CLDN18 CNKSR3 CNOT10 CNTN1 CNTN4 CNTN5 CNTNAP2 CNTNAP4 COBLL1 COL11A1 COL12A1 COL24A1 CORO2B CPEB1 CPEB3 CPNE4 CPNE8 CRB1 CREBBP CREBL2 CRISPLD2 CRLF1 CRMP1 CTBS CTNNA1 CTNNA3 CTNNBL1 CTPS2 CUX1 CWC27 DAB1 DBN1 DCC DCDC2 DCLK1 DDHD1 DDX27 DENND1B DENND2A DERA DGKB DHX36 DHX57 DIAPH3 DISC1 DLG1 DLG2 DNAH5 DNAH7 DNMT3L DOCK1 DOCK10 DOCK4 DOCK7 DOK6 DPYD DSCAM DTNA DTNB DTNBP1 DYNLRB1 DYNLRB2 EDEM2 EHMT1 EIF2B1 EIF2B3 EIF2S1 EIF3H EIPR1 ELP3 EML5 EPB41L2 EPB41L5 EPC1 EPHA3 EPHA5 EPHB1 EPX ERBB4 ERBIN ERC1 ERG ERLIN1 ETNPPL ETV6 EVI5 EXOC2 EXOC4 EXOSC10 EXT2 EYA4 F10 F13A1 FAF2 FAM120A FANCM FARP1 FARSB FBXL13 FCHSD2 FGF14 FKBP5 FLVCR1 FNDC3B FOLH1 FOXJ3 FRK FRMD6 GABBR2 GABRA3 GABRB1 GALK2 GALNT13 GATAD2B GDAP1L1 GFPT2 GGA2 GHR GIGYF2 GLCE GLG1 GLIPR1 GLP2R GMEB1 GNA14 GNE GOLIM4 GON4L GOSR1 GOT2 GPBP1 GPC5 GPC6 GPD2 GPHRA GPR107 GPR155 GPR156 GRIA1 GRID2 GRIK1 GRIK2 GRIP1 GRM8 GSN GTF2IRD1 GUCY1A2 GULP1 HACE1 HECW2 HEG1 HERC1 HERC3 HERC4 HERPUD2 HEXB HFM1 HHAT HIBADH HMCN1 HMGCR HNRNPC HPCAL1 HPSE HPSE2 HSD17B12 HTT ICA1 IKBKE IL1RAP IL1RAPL1 IL1RAPL2 ILF3 IMMP2L IP6K1 IPO5 IRAK3 ITGA1 ITGB6 ITPR2 ITSN1 JMJD1C JPT1 KATNAL1 KCND3 KCNH1 KCNH5 KCNH7 KCNK10 KCNQ3 KCNQ5 KCTD3 KCTD9 KDM4C KDM5D KIF13B KIF3B KIF5B KLC4 KLHL14 KNTC1 LAMA2 LARGE1 LARP1 LARP1B LARS2 LDB2 LDLR LGR6 LINGO2 LOXHD1 LPGAT1 LPIN1 LPP LRBA LRP1B LRRC36 LRRC3B LRRC4C LRRC8B LRRCC1 LSM3 LSR LSS LYZL1 MAGI1 MAGI2 MAML3 MAN1A1 MAP3K13 MAP3K9 MASP1 MBNL1 MBOAT1 MBOAT2 MCM2 MCTP1 MED12L MED13 MED24 MED27 MET METTL16 METTL2B MFN2 MICAL3 MICU3 MITF MLLT3 MMP20 MOB1B MOXD1 MPHOSPH6 MPPED2 MRC2 MRPS5 MRTFB MTG2 MTUS1 MYCBP2 MYH4 MYO1B MYO1D MYO3B MYO5C MYOM3 NAA15 NAALADL2 NALCN NAMPT NARS2 NAV3 NCEH1 NCKAP1 NDST4 NDUFAF1 NDUFV2 NEDD4L NEK11 NEK7 NELL1 NEO1 NETO1 NLGN4Y NLK NME7 NOL9 NPAS3 NPR2 NPR3 NPRL3 NPSR1 NR3C2 NR6A1 NRG4 NRXN3 NSUN6 NUP153 NUP214 NVL OCLN ODF2 OGDH OLA1 OPCML ORC2 ORC3 ORC5 OSBPL1A OVCH2 OXCT1 P3H2 P4HA1 PAAF1 PACRG PAH PAK1 PARP16 PARP4 PCDH15 PCDH9 PDE1A PDE3A PDE5A PDE7A PDGFC PDGFD PDLIM5 PDP2 PDSS2 PDZRN4 PFDN5 PFKP PHACTR4 PHF20 PHF21A PHF8 PHKA1 PHLDB2 PIGK PIK3C2A PIK3C2G PIK3CA PJA2 PKD1L3 PKHD1 PKN2 PKNOX2 PLA2R1 PLAC8L1 PLCB1 PLCB4 PLCE1 PLCG2 PLEKHG1 PLXNC1 POLQ POPDC1 POSTN POU2F1 PPARG PPFIA2 PPFIBP2 PPIP5K1 PPM1E PPM1L PPP1R12B PPP1R13L PPP1R9A PPP2R3A PPP5C PRC1 PRCP PRDM5 PREP PRKDC PRKG1 PRKN PRKRA PRLR PSD PSD3 PSMC3 PTPN13 PTPN22 PTPRJ PUS7 PXMP4 RAB31 RAD50 RAD51B RALGAPA1 RALY RANBP10 RANBP17 RAPGEF4 RBPJ RC3H1 RCOR3 REPS2 RGS6 RGS7 RGSL1 RIT2 RNF125 RNF13 RNF130 RNF17 RNGTT RNPEP RPA3 RPS4Y1 RSF1 RSPRY1 RTF1 RTTN RXFP1 SAMD12 SAMD8 SASH1 SATL1 SCAP SCARA5 SCEL SCFD2 SCN10A SCN2A SCO1 SEC22C SEC24B SEC63 SEMA3A SEMA3E SEMA5A SEMA6D SERPINE2 SERPINI2 SERTAD2 SESN3 SETBP1 SETD5 SF3A3 SGCZ SGMS1 SH2D4B SH3TC2 SHOC2 SIPA1L1 SKIL SLC12A1 SLC13A1 SLC16A10 SLC24A3 SLC25A12 SLC25A13 SLC25A3 SLC26A3 SLC27A4 SLC35F3 SLC44A1 SLC44A5 SLC4A5 SLC5A7 SLC66A3 SLC7A1 SLC7A14 SLIT3 SMAD1 SMAD2 SMAD6 SMARCC1 SMYD3 SNUPN SNX14 SNX25 SNX27 SNX3 SNX8 SORBS2 SOS1 SOX5 SP1 SPAG16 SPAG17 SPAST SPATA17 SPSB4 SPTBN5 SRGAP2 ST7 STAB1 STAG3 STIM2 STK3 STK38L STOX1 STOX2 SUCLG2 SVEP1 SYNE1 SYNPO2 SYT1 SYT14 TAF4B TARBP1 TARS3 TBC1D12 TBC1D14 TBC1D19 TBC1D3B TBC1D5 TBCE TBX5 TCF12 TCF4 TCP10L TDP1 TDRD5 TEAD1 TEC TENT2 TEX9 TFDP2 THADA THSD4 THUMPD2 TIPIN TJP1 TLE4 TLL1 TMC1 TMC2 TMC5 TMEM94 TMTC1 TNNI3K TNR TOM1 TOP2B TPK1 TRHDE TRIM2 TRIM33 TRIM37 TRIP11 TRPC3 TRPC6 TRPS1 TSEN2 TSHR TSPAN10 TTLL5 TTN TUBGCP3 TYW3 UBE2D3 UBE2K UBE2T UCK2 UGT8 ULK2 UNC5D USH2A USP24 USP32 USP39 USP43 USP9Y UST UTY VCL VEGFD VEPH1 VMP1 VPS13B VPS13C VPS13D VPS53 VWA5A WASF2 WDFY2 WDFY3 WDR25 WDR27 WDR35 WDR37 WDR48 WNK1 WWOX XKR4 XRCC2 XRCC4 YAP1 YARS1 YTHDC2 ZBTB20 ZC3H7B ZDHHC14 ZFP69 ZFP82 ZMAT3 ZMYND12 ZNF112 ZNF148 ZNF208 ZNF396 ZNF41 ZNF454 ZNF484 ZNF536 ZNF623 ZNF670 ZNF91 ZNG1E ZSCAN29

Column: 1471-2105-11-609-S7.XLS-Celera_SUMMARY-Unnamed_13
Genes (1191): AASDH ABCA10 ABCA6 ABCB1 ABCD2 ACBD4 ACBD6 ACER3 ACOX1 ACSL5 ACSL6 ACVR1 ADAM12 ADAM18 ADAM19 ADAMTS16 ADAMTS19 ADAMTS20 ADAMTS3 ADAMTSL1 ADAMTSL2 ADCK1 ADCY10 ADCY2 ADCY8 ADD2 ADGRG1 ADGRL3 ADGRV1 ADK ADSS2 AFF2 AFF3 AFF4 AFG1L AFG2A AGAP6 AGBL4 AGTR1 AHR AIFM1 AIG1 AK5 AK9 AKAP13 AKAP8L AKAP9 AKT3 ALK AMPD3 AMPH ANK1 ANK2 ANKFN1 ANKRD10 ANKRD11 ANKRD13C ANKRD17 ANKRD27 ANKRD29 ANKS1A ANO3 ANO4 ANP32B ANP32E AP1AR AP3B1 APBB1IP ARFIP1 ARHGAP12 ARHGAP22 ARHGAP24 ARHGEF11 ARHGEF7 ARIH2 ARMC2 ARMC9 ARRDC5 ARSB AS3MT ASB5 ASH1L ASIC2 ASPH ASRGL1 ASTN2 ASXL1 ATAD3A ATE1 ATF6 ATF7 ATF7IP ATG10 ATG7 ATP10B ATP10D ATP11B ATP13A4 ATP6V0D1 ATP6V1E1 ATP6V1H ATP8A2 ATXN2 ATXN7 ATXN7L1 AUTS2 AVL9 B4GALNT2 B4GALT5 BABAM2 BACH2 BANK1 BAZ2B BBS4 BBS5 BCAS3 BCO2 BDP1 BFSP2 BICDL1 BIRC6 BLOC1S5 BLTP1 BMP6 BMS1 BNC2 BPTF BRAF BRCA2 BRDT BRINP3 BTAF1 BTBD10 BTRC C11orf65 C11orf71 C12orf75 C18orf63 C1GALT1 C1orf198 C1orf21 C8orf34 CA10 CACNA1C CACNA1I CACNA2D1 CADPS CADPS2 CAMK1D CAMK4 CAMSAP1 CAMSAP2 CAMTA1 CAP2 CAPG CAPRIN1 CARF CAST CBL CCDC117 CCDC136 CCDC146 CCDC178 CCDC40 CCDC73 CCNB1IP1 CCNY CD109 CD226 CDA CDC40 CDC5L CDH12 CDH19 CDH3 CDH7 CDK13 CDK14 CDKAL1 CDKL2 CENATAC CENPK CEP128 CEP135 CEP192 CEP290 CEP44 CEP78 CEP97 CEPT1 CERS6 CETN3 CFAP263 CFAP299 CFAP52 CFAP54 CFTR CHD2 CHD5 CHEK2 CHI3L2 CHMP7 CHN2 CHRNA7 CHST9 CHUK CIMAP2 CISD1 CKAP4 CLDN18 CLGN CMSS1 CNBD1 CNBD2 CNKSR3 CNOT10 CNOT4 CNTLN CNTN1 CNTN4 CNTN5 CNTNAP2 CNTNAP4 COBLL1 COL11A1 COL12A1 COL24A1 COL26A1 COL6A5 COL8A1 CORO2B CPEB1 CPEB3 CPED1 CPNE4 CPNE8 CPQ CRB1 CREB5 CREBBP CREBL2 CREBRF CREG2 CRISPLD2 CRLF1 CRMP1 CSGALNACT2 CSMD1 CSMD3 CSRNP3 CTNNA1 CTNNA2 CTNNA3 CTNNBL1 CTPS2 CUX1 CWC25 CWC27 CYBC1 CYP2C19 DAB1 DACH2 DBN1 DCC DCDC2 DCLK1 DDX27 DENND10 DENND1A DENND1B DENND2A DERA DEUP1 DGKB DGKI DHX16 DHX36 DHX57 DIAPH2 DIAPH3 DIS3L2 DISC1 DISP3 DLG1 DLG2 DNAH14 DNAH5 DNAH6 DNAH7 DNAH9 DNAJC1 DNAJC21 DNMT3L DOCK1 DOCK10 DOCK4 DOCK7 DOK6 DPP10 DPYD DPYSL5 DSCAM DSN1 DST DTD1 DTNA DTNB DTNBP1 DYNC2H1 DYNLRB1 DYNLRB2 EBF1 EDC3 EDEM2 EFR3B EHMT1 EIF2B1 EIF2B3 EIF2S1 EIF3H EIPR1 ELAPOR2 ELP3 EML5 ENAH ENOPH1 ENOX1 EP300 EPB41L2 EPB41L5 EPC1 EPHA3 EPHA5 EPHA7 EPHB1 EPX ERBB4 ERBIN ERC1 ERC2 ERG ERLIN1 ESR1 ETNPPL ETV6 EVI5 EXOC2 EXOC4 EXOSC10 EXT2 EYA4 EYS F10 F13A1 FAAP100 FAF2 FAM120A FAM227B FAM241A FANCD2 FANCM FARP1 FARSB FBXL13 FBXO9 FCHSD2 FER1L6 FGF12 FGF14 FGGY FHIT FKBP15 FKBP5 FMN1 FMR1 FNBP1L FNDC3B FNTB FOCAD FOXJ3 FRK FRMD6 FRMPD4 FSTL1 FUT8 FYB2 FYTTD1 GAB2 GABBR2 GABRA3 GABRB1 GABRG3 GAK GALK2 GALM GALNT13 GALNTL5 GALNTL6 GARRE1 GAS7 GATAD2B GBA3 GDAP1L1 GDPD1 GFPT2 GHR GIGYF2 GIPC2 GLCE GLIPR1 GLP2R GLYATL1 GMDS GMEB1 GNA12 GNA14 GNE GOLGA4 GOLIM4 GOSR1 GOT2 GPBP1 GPC5 GPC6 GPR107 GPR155 GPRC6A GRB10 GRIA4 GRID2 GRIK1 GRIK2 GRIP1 GRM8 GRXCR1 GSE1 GSK3B GSN GSPT1 GTPBP10 GTSF1 GUCY1A2 GULP1 HACD2 HACE1 HCN1 HDAC4 HDAC8 HDAC9 HDX HEATR5B HEATR6 HECW1 HECW2 HENMT1 HERC1 HERC3 HERC4 HERPUD2 HEXB HFM1 HHAT HIBADH HMCN1 HMGCR HNRNPC HNRNPM HNRNPR HNRNPUL1 HOOK3 HORMAD1 HPCAL1 HPSE2 HSD17B12 HSF5 HTT HYDIN ICA1 IGF2BP2 IGSF21 IKBKE IL1RAP IL1RAPL1 IL1RAPL2 IL20RB IL4I1 ILF3 ILRUN IMMP2L INAVA INTS4 IP6K1 IPO5 IQCJ IRAK3 ITGA1 ITGB6 ITPR2 ITPRID2 ITSN1 JCAD JMJD1C JPH2 JUP KANSL1 KATNAL1 KCNAB1 KCND3 KCNH1 KCNH5 KCNH7 KCNIP1 KCNK10 KCNQ3 KCNQ5 KCTD3 KCTD8 KCTD9 KDM1A KDM4C KDM5D KHDC4 KIAA0825 KIAA1217 KIAA1328 KIF13B KIF24 KIF3B KIF5B KIZ KLC4 KLHL1 KLHL14 KMT2C KMT2E KNTC1 L3MBTL4 LAMA2 LARGE1 LARGE2 LARP1 LARP1B LARS2 LCP1 LDB2 LDLR LGR6 LHFPL2 LHFPL3 LHFPL6 LIMCH1 LIN52 LIN7A LINGO1 LINGO2 LMTK3 LOXHD1 LPGAT1 LPIN1 LPP LRBA LRP1B LRRC36 LRRC3B LRRC69 LRRC8B LRRCC1 LRRFIP1 LRRTM4 LSAMP LSM3 LSR LSS LYZL1 MACROD2 MAGI1 MAGI2 MAGI3 MAML3 MAN1A1 MAP3K13 MAP3K15 MAP3K9 MAP4K4 MAP7 MAPRE2 MASP1 MBD2 MBNL1 MBOAT1 MBOAT2 MCM2 MCTP1 MCTP2 ME1 MEAF6 MECOM MED12L MED13 MED24 MED27 MEF2C MEIS2 MET METTL15 METTL16 METTL2B MFF MFN2 MGA MGAT4C MICAL3 MICU3 MINDY4 MITF MLLT3 MMP20 MOB1B MOB4 MOXD1 MPHOSPH6 MPPED2 MRC2 MROH9 MRPS5 MRTFB MSRA MTG2 MTMR12 MTTP MTUS1 MTUS2 MYCBP2 MYG1 MYH13 MYH4 MYO18B MYO1B MYO1D MYO3B MYO5C MYOM3 MYRFL NAA15 NAALADL2 NALCN NALF1 NAMPT NARS2 NAV1 NAV2 NAV3 NBAS NCAM1 NCEH1 NCKAP1 NCKAP5 NDFIP2 NDST4 NDUFA10 NDUFAF1 NEDD4L NEGR1 NEK11 NEK7 NELL1 NELL2 NEO1 NETO1 NFIB NFKB1 NHEJ1 NIBAN1 NKAIN2 NLGN1 NLGN4Y NLK NME7 NOL9 NOS1AP NPAS3 NPR2 NPR3 NPRL3 NPSR1 NR3C2 NR6A1 NRG1 NRG3 NRK NRXN1 NRXN3 NSG1 NSG2 NSL1 NSUN6 NTM NUDCD3 NUDT15 NUFIP1 NUMB NUP153 NUP210L NUP214 NVL OCLN ODF2 OGDH OLA1 OOSP2 OPCML OPRM1 ORC2 ORC3 ORC5 OSBPL1A OVCH2 OXCT1 P3H2 P4HA1 PAAF1 PACRG PAH PAK1 PAK6 PALB2 PALM2AKAP2 PAN2 PARD3B PARP4 PARVB PATJ PBRM1 PCDH11X PCDH15 PCDH19 PCDH9 PCGF6 PCNX2 PCSK5 PDE1A PDE3A PDE3B PDE4B PDE5A PDE7A PDE7B PDGFC PDGFD PDLIM5 PDSS2 PFKP PGCKA1 PGM5 PHACTR4 PHF20 PHF21A PHF6 PHF8 PHKA1 PHYHIPL PIGK PIK3C2G PIK3CA PJA2 PKD1L1 PKD1L3 PKHD1 PKN2 PKNOX2 PKP2 PLA2R1 PLAC8L1 PLCB1 PLCB4 PLCE1 PLCL1 PLEKHA4 PLEKHG1 PLEKHM3 PLSCR4 PLXNC1 PNO1 POLQ POLR2H POPDC1 POSTN POU2F1 POU2F2 PPARG PPFIA2 PPFIBP2 PPHLN1 PPIP5K1 PPM1E PPM1H PPM1L PPP1R12B PPP1R13L PPP1R14C PPP1R9A PPP2R3A PPP2R5E PPP3R1 PPP5C PRC1 PRCP PRDM11 PRDM5 PREP PRKAR1B PRKCE PRKDC PRKG1 PRKG2 PRKN PRKRA PRLR PRP4K PRR16 PRSS3 PRSS38 PSD PSD3 PSG11 PSMD1 PSME4 PTK2 PTPN13 PTPN22 PTPRD PTPRJ PTPRQ PTPRT PUS7 PXMP4 PYGO1 RAB31 RABGAP1L RAD50 RAD51B RADX RALGAPA1 RALGAPB RALGPS2 RALY RALYL RANBP10 RANBP17 RANGAP1 RAPGEF4 RAPGEF5 RBFOX1 RBKS RBM47 RBMX2 RC3H1 RCOR3 REDIC1 REEP3 REPS2 RGPD6 RGS6 RGS7 RGSL1 RICTOR RIT2 RNF125 RNF13 RNF130 RNF145 RNF150 RNF169 RNF17 RNGTT RNPEP ROR2 RP2 RPA3 RPN2 RPS4Y1 RPS6KA5 RRAS2 RSF1 RSPRY1 RSRC2 RTF1 RTTN RXFP1 SACK1B SAMD12 SAMD8 SAR1A SARS2 SASH1 SASS6 SATL1 SCAP SCARA5 SCEL SCFD2 SCHIP1 SCN10A SCN2A SCO1 SDC2 SEC14L5 SEC24B SEC24D SEC63 SEL1L2 SEMA3A SEMA3E SEMA5A SEMA5B SERPINA12 SERPINE2 SERPINI2 SESN3 SETBP1 SETD3 SETD5 SF3A3 SGCZ SGK1 SGMS1 SH2D4B SH3RF3 SH3TC2 SH3YL1 SHOC2 SHROOM2 SHROOM3 SIPA1L1 SKIC3 SKIL SLC12A1 SLC12A8 SLC13A1 SLC14A2 SLC16A10 SLC24A3 SLC25A12 SLC25A13 SLC25A16 SLC25A3 SLC26A3 SLC26A7 SLC27A4 SLC35D2 SLC35D4 SLC35F3 SLC44A1 SLC44A5 SLC4A5 SLC5A7 SLC66A3 SLC7A1 SLC7A14 SLC9C2 SLIT3 SMAD1 SMAD2 SMAD6 SMARCC1 SMCHD1 SMG1 SNCAIP SND1 SNTB2 SNUPN SNX14 SNX25 SNX27 SNX3 SNX32 SORBS2 SOS1 SOX5 SOX6 SP1 SPAG16 SPAG17 SPAST SPATA1 SPATA17 SPECC1L SPICE1 SPIN1 SPSB4 SPTBN4 SPTBN5 SPTSSB SRCAP SRPK2 SS18 SSH2 ST7 STAB1 STAG3 STIM2 STK3 STK38L STOX1 STOX2 STRIP2 STXBP5 STXBP6 SUCLG2 SUPT3H SVEP1 SYNE1 SYNPR SYS1 SYT1 SYT14 SYT17 SYT3 TAF1B TAF4B TAFA4 TAOK1 TARBP1 TARS3 TBC1D12 TBC1D14 TBC1D19 TBC1D5 TBC1D8B TBX5 TCF12 TCF4 TCF7L1 TCP10L TDP1 TDRD5 TEC TENM2 TENM4 TENT2 TEX11 TEX9 THADA THOC7 THOP1 THSD4 THSD7A THSD7B THUMPD2 TIPE3 TIPIN TJP1 TLE4 TLL1 TMC1 TMC2 TMC5 TMEM108 TMEM117 TMEM132D TMEM154 TMEM164 TMEM196 TMEM201 TMEM242 TMEM255A TMEM65 TMEM94 TMPRSS11F TMTC1 TMTC2 TNNI3K TNR TOM1 TOMM20L TOP2B TOR1AIP1 TOX TPD52 TPGS1 TPK1 TPTE2 TRANK1 TRHDE TRIM2 TRIM33 TRIM37 TRIM67 TRIP11 TRPC3 TRPS1 TSBP1 TSEN2 TSGA10 TSHR TSPAN10 TTLL5 TTN TUBGCP3 TYW3 UBE2D3 UBE2G1 UBE2K UBE2O UBE2T UBE3D UBQLN4 UCK2 UGT8 UIMC1 ULK2 ULK4 UNC5D USH2A USP24 USP35 USP39 USP9Y UST UTP20 UTY VCF2 VCL VEGFC VEGFD VEPH1 VHL VIT VMP1 VPS13B VPS13C VPS13D VPS53 VSTM4 VWA3B VWA5A WASF2 WDFY2 WDFY3 WDR25 WDR27 WDR35 WDR37 WDR48 WDSUB1 WIPF2 WNK1 WWOX XG XKR4 XRCC2 XRCC4 YAP1 YARS1 YTHDC2 YY1AP1 ZBTB20 ZC3H7B ZDHHC14 ZFP3 ZFP69 ZFP82 ZMAT3 ZMAT4 ZMYND12 ZNF148 ZNF280C ZNF287 ZNF341 ZNF343 ZNF354A ZNF365 ZNF366 ZNF396 ZNF41 ZNF425 ZNF438 ZNF454 ZNF484 ZNF536 ZNF543 ZNF623 ZNF670 ZNF682 ZNF700 ZNF730 ZNF804A ZNF804B ZNF93 ZSCAN18 ZSCAN29
